Paper: PMC13299592 (part 3 of 4)
Gene lists read by software from the paper's tables and supplementary files (Rummagene). Names were converted to human gene symbols, whatever the organism studied; row order is not kept.

Column: elife-108128-supp3.xlsx-HEK293-Gene_names; elife-108128-supp3.xlsx-HEK293-Gene_names
Genes (1734): AARS1 AASS ABCB1 ABCB7 ABCD3 ABCD4 ABCE1 ABCF1 ABCF2 ABCF3 ABHD10 ABHD17B ABLIM1 ABT1 ACAA1 ACAA2 ACACA ACADS ACAT1 ACAT2 ACLY ACO1 ACO2 ACOT9 ACP1 ACP6 ACSF3 ACSL3 ACTBL2 ACTC1 ACTL6A ACTN1 ACTN4 ACTR10 ACTR2 ACTR3 ADAR ADD1 ADD3 ADH5 ADI1 ADK ADNP ADSL ADSS2 AFDN AFG2B AFG3L2 AFTPH AGK AGPS AHCYL1 AHNAK AHNAK2 AHSA1 AIFM1 AIG1 AIMP1 AIMP2 AK1 AK2 AK4 AKAP1 AKAP12 AKAP17A AKAP8L AKR1A1 AKR1B1 ALDH18A1 ALDH1A2 ALDH1B1 ALDH7A1 ALDOA ALG11 ALG5 ALKBH4 ALYREF ANAPC7 ANK2 ANK3 ANKFY1 ANKLE2 ANKMY2 ANKRD40 ANKRD52 ANXA1 AP1B1 AP1G1 AP1M1 AP1S1 AP2A1 AP2B1 AP2M1 AP3B1 AP3M1 APIP APOO APPL1 APRT AQR ARAF ARAP1 ARCN1 ARFGEF3 ARHGAP12 ARHGAP17 ARHGAP5 ARHGDIA ARHGEF10 ARHGEF12 ARHGEF2 ARID1B ARID2 ARID5B ARL6IP5 ARMC6 ARNT ARPC1B ARPC2 ARPC5 ARPIN ASAP1 ASCC2 ASH1L ASPH ASXL1 ATF2 ATG101 ATG13 ATG3 ATG4B ATG7 ATG9A ATIC ATP13A1 ATP1A1 ATP1B3 ATP2A2 ATP2B1 ATP2B4 ATP5F1B ATP5MF ATP5PD ATP6V0C ATP6V1A ATP6V1B2 ATPAF1 ATXN2 ATXN2L BACC1 BAG3 BAG6 BAHD1 BAIAP2L1 BAK1 BANF1 BAP1 BAZ1B BAZ2A BCAS2 BCAT1 BCKDHA BCL7C BCL9L BCOR BCR BICRA BIRC6 BKGD BLMH BLOC1S5 BLVRB BMS1 BOD1L1 BOP1 BORCS6 BPTF BRAT1 BRD2 BRD3 BRD4 BRIX1 BTAF1 BTF3 BTF3L4 BTN2A1 BYSL C17orf75 C1GALT1C1 C1QBP C5orf24 C8orf33 CA2 CAAP1 CAD CADM1 CALR CAMK1 CAMK2G CAMLG CAND1 CAND2 CANX CAP1 CAPN2 CAPRIN1 CAPZA1 CAPZB CARM1 CAST CAT CBL CBLL1 CBS CBX3 CC2D1A CCAR2 CCDC47 CCDC6 CCDC97 CCNH CCNT1 CCT2 CCT3 CCT4 CCT5 CCT6A CCT7 CCT8 CDC16 CDC20 CDC37 CDC40 CDC42BPB CDC73 CDCA2 CDCA8 CDH2 CDK1 CDK2 CDK2AP1 CDK4 CDK5RAP1 CDK5RAP3 CDK6 CDKN2A CELF1 CENPF CENPV CEP152 CEPT1 CERT1 CFAP43 CHD4 CHD7 CHLSN CHMP3 CHN1 CHPF2 CHTF18 CHUK CKAP5 CKB CKMT1A CKS1B CKS2 CLASP1 CLASP2 CLCC1 CLCN2 CLCN3 CLIC1 CLIC4 CLK3 CLPX CLTC CLUH CMC2 CNDP2 CNIH4 CNN3 CNOT1 CNOT3 CNP CNPY3 CNTN1 COASY COBLL1 COG2 COG7 COL2A1 COL4A1 COL4A2 COLEC12 COLGALT1 COMMD2 COMT COMTD1 COPA COPB2 COPG2 COPS3 COPS9 CORO1B CORO1C COX4I1 COX5B COX6A1 COX6B1 CPOX CPSF1 CPSF3 CPVL CRADD CREB1 CREBBP CRKL CRTAP CRTC1 CRYBG3 CRYZ CS CSDE1 CSE1L CSK CSNK1D CSNK2A2 CSNK2B CSTB CSTF2 CSTF2T CSTF3 CTCF CTDP1 CTNNA1 CTNNB1 CTNND1 CTPS1 CTPS2 CTR9 CTSA CTSD CTTN CUEDC2 CUL5 CUTA CUX1 CYB5R4 CYC1 CYCS DACH1 DARS1 DAXX DBI DBR1 DCP1A DCTD DCTN1 DCTPP1 DCUN1D5 DDAH1 DDB1 DDX1 DDX18 DDX21 DDX27 DDX39A DDX39B DDX3X DDX41 DDX42 DDX46 DDX5 DDX52 DDX6 DEK DESI1 DHFR DHTKD1 DHX15 DHX29 DHX30 DHX36 DHX38 DHX8 DHX9 DIDO1 DIMT1 DIS3 DKC1 DLD DLG1 DNAAF10 DNAAF5 DNAJB11 DNAJC10 DNAJC12 DNAJC7 DNLZ DNM1 DNM1L DNMT1 DNPEP DOCK1 DOCK7 DPH7 DPM1 DPY19L1 DPY19L4 DPYSL2 DPYSL3 DPYSL5 DRG1 DROSHA DSP DST DSTN DTNA DUSP14 DYNC1H1 DYNC1I2 DZIP3 EARS2 EBP ECH1 ECI1 ECPAS EDRF1 EEF1A1 EEF1B2 EEF1D EEF1G EEF2 EFTUD2 EHD1 EIF2A EIF2AK2 EIF2B3 EIF2B4 EIF3A EIF3B EIF3D EIF3E EIF3G EIF3J EIF3M EIF4A1 EIF4A2 EIF4A3 EIF4E2 EIF4EBP1 EIF4G1 EIF4G2 EIF4H ELAC2 ELF1 ELMO1 ELP1 EMD EMG1 EML3 EML4 ENAH ENO1 ENO2 ENOSF1 ENPEP ENSA EPB41 EPB41L2 EPB41L3 EPHA7 EPN1 EPPK1 EPRS1 EPS15L1 ERBIN ERN1 ERO1A ERP29 ESS2 ESYT1 ETFB ETFDH EWSR1 EXOC7 EXOSC2 EXOSC8 EXPH5 EXT1 EXT2 FABP5 FADS1 FAM117B FAM169A FAM193A FANCB FANCI FASN FASTKD2 FASTKD3 FASTKD5 FAT4 FBL FBLL1 FBRS FBXL18 FBXL19 FBXO11 FBXO21 FDPS FDXR FECH FER FH FHOD1 FIG4 FIP1L1 FKBP10 FKBP4 FKBP5 FKBP8 FLII FLNA FLNB FLYWCH2 FOXC1 FOXK1 FTO FTSJ3 FUBP3 FUCA1 FUS FYN G3BP2 G6PD GAA GALNS GALNT2 GAN GANAB GAPDH GAPVD1 GART GATAD2B GATD1 GBF1 GCAT GCDH GCFC2 GCN1 GCSH GDI1 GDI2 GET3 GFER GGA2 GGH GIGYF2 GINS2 GINS3 GIT2 GLCE GLDC GLO1 GLRX3 GLS GMFB GMPR2 GMPS GNL2 GNS GOLGA7 GOLGB1 GOPC GOSR1 GOT1 GOT2 GPATCH2 GPATCH8 GPC3 GPHN GPI GPKOW GPR50 GPSM1 GRB2 GRSF1 GRWD1 GSPT1 GSTCD GSTO1 GSTP1 GTF2E1 GTF2I GTF3C1 GTF3C2 GTF3C3 GTPBP1 GTPBP4 GTPBP6 GUK1 GULP1 H1-10 H2BC26 HACD3 HACE1 HACL2 HADHA HAGH HBS1L HCCS HCFC1 HDAC1 HDAC2 HDAC4 HDGF HDHD2 HDHD5 HDLBP HEATR6 HEBP1 HECTD1 HECW2 HELLS HELZ HERC2 HEXA HIGD2A HIRA HM13 HMBS HMGCS1 HMOX2 HNRNPA1 HNRNPA2B1 HNRNPA3 HNRNPC HNRNPF HNRNPH1 HNRNPH2 HNRNPH3 HNRNPL HNRNPM HNRNPR HNRNPU HNRNPUL2 HP1BP3 HPF1 HPS3 HPS6 HSD17B10 HSD17B4 HSDL2 HSF1 HSP90AA1 HSP90AB1 HSP90B1 HSPA2 HSPA4 HSPA4L HSPA5 HSPA8 HSPA9 HSPD1 HSPH1 HTT HUWE1 HYI HYOU1 IARS1 IARS2 ICA1L ID4 IDE IDH3A IDH3G IFITM1 IFITM3 IGBP1 IGF1R IK IKBKB ILF2 ILF3 ILK IMMT IMPDH1 INCENP INF2 INO80E INPP4A INPP4B INTS1 INTS14 INTS2 IPMK IPO11 IPO4 IPO5 IPO7 IPO8 IQGAP1 IRAK1 IRF2BP2 IRGQ IRS2 ISOC1 IST1 ISYNA1 ITGA6 ITGAV ITGB1 ITGB3BP ITPRID2 JMJD6 JPT1 JUND JUP KARS1 KAT2A KCTD18 KCTD3 KDM1A KDM3B KDM5A KDM5C KDM6B KEAP1 KHDRBS1 KHSRP KIAA1217 KIAA1671 KIF11 KIF14 KIF20A KIF23 KIF2A KIF5B KIR2DL1 KLF3 KLHL21 KLHL7 KMT2A KMT2D KPNA2 KPNB1 LAGE3 LAMA3 LAP3 LAPTM4A LARP1 LARP4B LARP6 LARP7 LARS1 LAS1L LASP1 LBR LCMT1 LCP1 LDHA LDHB LEMD2 LEMD3 LETM1 LGALS3BP LIG3 LIMA1 LIN7C LIN9 LLGL1 LMAN1 LMAN2 LMF2 LMNA LMNB2 LMO7 LONP1 LONP2 LRBA LRPAP1 LRPPRC LRRC40 LRRC41 LRRC42 LRRC59 LRRC8C LRRC8E LRRFIP1 LTA4H LUC7L2 LUC7L3 LYPLA2 M6PR MACF1 MACIR MAML1 MANEA MAP1B MAP2K4 MAP2K6 MAP3K4 MAP4 MAP4K4 MAP7D1 MAPK1 MAPK3 MARCKS MARCKSL1 MATK MAZ MBD1 MBNL1 MBOAT7 MCCC1 MCCC2 MCM2 MCM3 MCM4 MCM6 MCM7 MCMBP MCTS1 MDC1 MDH1 MDH2 MDN1 ME1 ME2 MEAK7 MED1 MED14 MED17 MED23 MED24 MEF2C MEGF8 MEMO1 MEPCE MESD METTL13 METTL15 METTL3 MGA MICALL2 MICU2 MIER1 MINDY2 MISO1 MKI67 MLF2 MMAB MNAT1 MOGS MON1B MON2 MORF4L2 MPC1 MPDZ MPG MPHOSPH10 MPI MPRIP MPST MRM3 MRPL10 MRPL23 MRPL28 MRPL3 MRPL37 MRPL38 MRPL39 MRPL46 MRPS18A MRPS18B MRPS2 MRPS22 MRPS35 MRPS5 MRPS9 MRTFB MRTO4 MSH2 MSH6 MSI1 MSN MT-CO1 MT-CO2 MTA1 MTA3 MTCH2 MTHFD1 MTHFD1L MTHFD2 MTMR1 MTMR14 MTOR MTPN MTR MTREX MTSS2 MTX1 MTX2 MYBBP1A MYCBP MYCBP2 MYG1 MYH10 MYH9 MYL6 MYO5A MYO9B NAA10 NAA15 NACA NAE1 NANP NANS NAP1L1 NAP1L4 NAPG NARS1 NARS2 NASP NAXE NCAM1 NCAPD2 NCAPG NCAPH2 NCBP3 NCKAP1 NCOA1 NCOA5 NCOA6 NCOR2 NCSTN NDC1 NDRG1 NDRG3 NDUFA3 NDUFA8 NDUFA9 NDUFB11 NDUFB5 NDUFB6 NDUFB8 NDUFB9 NDUFS1 NDUFS2 NDUFS3 NDUFS4 NEFL NEK7 NENF NF1 NFATC4 NFKB2 NFS1 NHERF1 NHLRC2 NHP2 NHSL1 NIBAN2 NIF3L1 NIPBL NIPSNAP1 NIPSNAP2 NKRF NLE1 NLN NLRP11 NME1 NME2 NME6 NMT1 NMT2 NNT NOC4L NOCT NOL10 NOL6 NOL8 NONO NOP2 NOP56 NOP58 NPEPPS NPLOC4 NPM1 NR2C2AP NRIP1 NSD2 NSDHL NSF NSMCE3 NSUN2 NSUN6 NT5C2 NT5DC2 NT5DC3 NUB1 NUBP1 NUCKS1 NUCLEOLIN NUDCD1 NUDT16L1 NUDT19 NUMA1 NUP153 NUP155 NUP205 NUP214 NUP35 NUP50 NUP54 NUP62 NUP88 NUP93 NUP98 NVL NXF1 OAT OGT OSBP OTUD5 OTUD6B OXSR1 P3H1 P3H4 P4HA1 P4HB PA2G4 PABPC1 PACS1 PACS2 PAG1 PAICS PAK4 PALM PALM2AKAP2 PANK4 PAPOLA PAPOLG PAPSS1 PAPSS2 PARD3 PARG PARK7 PARP1 PATL1 PBK PBRM1 PBX2 PC PCBP1 PCDH17 PCM1 PCMT1 PCNA PCNT PDCD11 PDCD2L PDCL3 PDHB PDIA3 PDIA4 PDIA6 PDIK1L PDK2 PDLIM1 PDLIM5 PDS5A PDXDC1 PDZD11 PEBP1 PELO PELP1 PEPD PET100 PEX3 PEX5 PFAS PFDN5 PFKL PFKM PGAM1 PGD PGK1 PGM3 PGP PGRMC1 PHACTR4 PHB1 PHB2 PHC2 PHF23 PHF3 PHGDH PHKA1 PHLDA2 PHPT1 PI4K2A PIAS4 PIK3C2A PIN1 PIN4 PITPNB PITRM1 PKM PKP2 PLAA PLCB3 PLEC PLEKHG2 PLIN3 PLOD1 PLPP6 PLRG1 PLS1 PLS3 PM20D2 PMPCA PMVK PNKP PNN PNPT1 PODXL POFUT1 POGZ POLA1 POLB POLD1 POLD2 POLG POLR1A POLR1B POLR1E POLR1G POLR2A POLR2B POLR2G POLR2H POLR3A POLR3E POLRMT POMGNT2 POU2F1 POU3F2 PPA1 PPIA PPIAL4A PPIB PPIE PPIL3 PPIL4 PPM1G PPME1 PPP1R12C PPP1R14B PPP1R8 PPP1R9B PPP2R1A PPP2R2A PPP2R5A PPP2R5D PPP4R1 PPP6R1 PPP6R2 PPP6R3 PQBP1 PRC1 PRCP PRDX1 PRDX3 PRDX4 PRDX6 PRKAR1A PRKCI PRKCSH PRKCZ PRKDC PRMT1 PRMT2IP PRMT5 PRPF19 PRPF3 PRPF31 PRPF6 PRPF8 PRPS2 PRRC2A PSAT1 PSMA1 PSMA3 PSMA4 PSMA5 PSMB1 PSMB2 PSMC2 PSMC3 PSMC5 PSMC6 PSMD1 PSMD10 PSMD2 PSMD3 PSMD4 PSMD9 PSME3 PSMF1 PSPC1 PTBP1 PTCD3 PTEN PTGES3 PTGR1 PTK2 PTK7 PTPA PTPN1 PTPN14 PTPRF PUDP PUM1 PXN PYCR2 PYGB PYGL QSER1 QSOX2 QTRT1 R3HCC1L RAB11FIP1 RAB11FIP5 RAB14 RAB1B RABEPK RABGEF1 RABIF RAC1 RAC3 RACGAP1 RACK1 RAD21 RAD23A RAE1 RAN RANBP1 RANBP10 RANBP2 RANBP6 RANGAP1 RAP1GDS1 RAP2C RARS1 RASAL2 RAVER1 RAVER2 RBBP4 RBBP7 RBM17 RBM25 RBM3 RBM33 RBM39 RBM6 RCC2 REL REPS2 RERE REXO4 RFC1 RFC2 RFC5 RFTN1 RIC1 RIC8A RICTOR RIF1 RIMOC1 RIPK2 RLIG1 RMI2 RNASEH2C RNF123 RNH1 RNPS1 RO60 ROCK2 ROMO1 RPA1 RPA2 RPA3 RPAP1 RPE RPL10 RPL11 RPL12 RPL17 RPL19 RPL22 RPL23 RPL27 RPL27A RPL4 RPL7L1 RPL8 RPL9 RPLP0 RPLP1 RPN2 RPP25L RPRD1A RPS11 RPS14 RPS15A RPS17 RPS18 RPS19 RPS2 RPS23 RPS27A RPS3 RPS4X RPS5 RPS8 RPSA RPTOR RRM1 RRP12 RRP1B RRS1 RSBN1 RSU1 RTL6 RTN4 RTRAF RUNDC1 RUVBL1 RUVBL2 RWDD4 RXRA SAMD4B SAP18 SARS2 SART1 SATB1 SATB2 SBNO1 SCAF4 SCARB2 SCFD1 SCMH1 SCML2 SCO1 SCP2 SCRIB SCRN1 SDF2L1 SDHA SDHB SDSL SEC16A SEC22B SEC23A SEC23B SEC23IP SEC31A SEC61A1 SEL1L SENP3 SENP8 SEPHS1 SERPINH1 SET SF1 SF3A1 SF3A2 SF3A3 SF3B1 SF3B2 SF3B3 SF3B4 SF3B5 SFPQ SFXN1 SHKBP1 SHMT1 SHMT2 SHOC2 SIPA1L2 SKIC2 SKIC8 SLAIN1 SLC11A2 SLC25A12 SLC25A16 SLC25A24 SLC25A33 SLC31A1 SLC38A10 SLFN11 SLK SMARCA4 SMARCA5 SMARCAD1 SMARCC2 SMARCD1 SMARCE1 SMC1A SMC2 SMC4 SMCHD1 SMG1 SMG5 SMG8 SMPD4 SMTN SNAPC4 SND1 SNRNP200 SNRNP70 SNRPB2 SNRPD1 SNRPD2 SNW1 SNX17 SNX27 SNX9 SOAT1 SORT1 SOS1 SPAG9 SPATS2L SPEN SPINDOC SPTAN1 SPTLC2 SQLE SRC SRCIN1 SRI SRM SRP54 SRP72 SRPK1 SRRD SRRM2 SRRT SRSF1 SRSF11 SRSF3 SSB SSH2 SSRP1 ST13 ST3GAL4 STAG2 STAM STAM2 STARD7 STAT3 STAU1 STIP1 STK10 STK11IP STK26 STK3 STK38L STOML2 STRAP STRBP STS STT3A STUB1 STXBP1 STXBP4 SUB1 SUCLG1 SULT1A1 SUPT16H SUPT5H SUZ12 SVIL SYMPK SYNCRIP SYNE2 SYNJ2 SYNRG SYPL1 TAB1 TAB3 TACC3 TAF1 TAF6 TAF9B TAGLN2 TAP2 TARDBP TARS1 TARS3 TBC1D10B TBC1D22A TBCD TBCEL TBL1XR1 TBL3 TCAF1 TCF20 TCOF1 TCP1 TCP11L1 TENT4B TERF1 TES TEX2 TEX264 TFAM TFB2M TFRC THOC5 THRAP3 THUMPD1 TIMM10 TIPRL TJP1 TKT TLE3 TLK1 TLN1 TM9SF3 TMED4 TMEM109 TMEM14C TMEM165 TMEM209 TMEM263 TMPO TNIK TNPO1 TNPO2 TNPO3 TNRC6B TNS3 TOM1 TOMM40 TOMM70 TONSL TOP2A TOP2B TOP3A TOP3B TOPORS TOR1AIP1 TOR2A TP53BP1 TP53BP2 TPI1 TPR TRA2A TRAF7 TRAP1 TRAPPC11 TRAPPC12 TRIM27 TRIM28 TRIM33 TRIM41 TRIR TRMO TRMT1 TRMT10C TRMT1L TRMT6 TRPT1 TRRAP TSC2 TSFM TSLIG3B TSPYL1 TSPYL2 TTC1 TTC19 TTC28 TTC33 TTK TTLL12 TUBA1C TUBB TUBB2A TUBB3 TUBB4A TUBB6 TUBB8 TUBG1 TUBGCP6 TUFM TULP4 TXLNA TXLNG TXNDC12 TXNDC5 TXNL1 TXNRD2 TYSND1 U2AF1 U2AF2 U2SURP UAP1 UBA1 UBA2 UBAP2 UBAP2L UBASH3B UBE2C UBE2L3 UBE2N UBE2O UBE4A UBL4A UBLCP1 UBQLN1 UBQLN2 UBQLN4 UBR2 UBR4 UBR5 UBR7 UBXN1 UFC1 UGGT1 UGGT2 UGP2 UHRF1 ULK3 UMPS UNC45A UQCC2 UQCRC1 UQCRC2 URGCP UROD USO1 USP13 USP15 USP24 USP42 USP5 USP7 USP9X UTP18 UTP20 UTP4 VAPA VARS1 VASP VAT1 VBP1 VCL VCP VCPIP1 VIRMA VPS13C VPS26A VPS28 VPS33A VPS35 VPS39 VRK3 WARS1 WARS2 WBP2 WDHD1 WDR12 WDR18 WDR24 WDR36 WDR44 WDR48 WIPI2 WNK1 WRNIP1 WWC1 XAB2 XPNPEP1 XPO1 XPO5 XRCC5 XRCC6 XRN2 YBX1 YBX3 YES1 YKT6 YTHDC2 YTHDF2 YWHAG YWHAH ZC3H14 ZC3H3 ZC3HAV1 ZC3HC1 ZEB2 ZFAND5 ZFR ZFYVE16 ZHX1 ZIC5 ZMPSTE24 ZMYND8 ZNF148 ZNF189 ZNF205 ZNF207 ZNF250 ZNF281 ZNF318 ZNF326 ZNF444 ZNF512 ZNF579 ZNF581 ZNF598 ZNF609 ZNF638 ZNF70 ZNF787 ZNF8 ZNHIT2 ZNRD2 ZPR1 ZSCAN18 ZYG11B

Column: elife-108128-supp3.xlsx-RCC4-Gene_names; elife-108128-supp3.xlsx-RCC4-Gene_names
Genes (1101): AAK1 AAR2 AARS1 ABCB1 ABCC4 ABCF1 ABCF2 ABHD14B ABL1 ABTB3 ACAA1 ACACA ACAT1 ACAT2 ACIN1 ACLY ACO2 ACOT6 ACOT7 ACSL3 ACSL4 ACTBL2 ACTG2 ACTL6A ACTN1 ACTN4 ACTR10 ACTR2 ACTR3 ADAR ADD3 ADH5 ADK ADSS2 AFDN AFF1 AGFG1 AGK AGPS AHCY AHNAK AHNAK2 AIMP1 AK2 AKAP11 AKAP12 AKR1A1 AKR1B1 AKT1S1 ALCAM ALDH16A1 ALDH1A1 ALDH1B1 ALDH7A1 ALDOA ALG9 ALKBH5 AMBRA1 AMPH ANKFY1 ANXA2 AP1M1 AP2A1 AP2B1 AP3B1 AP3D1 AP3M1 APEX1 APOL2 APPL1 APRT AQR ARCN1 ARFGAP1 ARFIP1 ARHGAP1 ARHGAP29 ARHGAP5 ARHGEF1 ARHGEF10 ARHGEF2 ARID2 ARNT ARPC1B ARPC2 ARPC3 ARPC5 ARPP19 ARSB ASB9 ASH1L ASNS ASPH ASS1 ATG13 ATIC ATOX1 ATP1A1 ATP1B3 ATP5F1A ATP5MF ATP5PD ATP6AP1 ATP6V0C ATP6V1A ATXN10 ATXN2L BABAM1 BAG3 BAG6 BANF1 BAX BCAP31 BCAR1 BCAS3 BCL10 BCL11B BCL2L13 BID BIN1 BIRC6 BLVRA BLVRB BMP2K BMS1 BNIP3 BOP1 BORCS6 BORCS8 BPNT2 BRD4 BRIX1 C1QBP C1QL1 C9orf78 CAD CADM1 CALD1 CALR CALU CANX CAP1 CAPG CAPN2 CAPRIN1 CAPZB CARM1 CASC3 CAST CASZ1 CBX3 CBX5 CCAR2 CCDC6 CCDC82 CCNK CCT2 CCT3 CCT4 CCT5 CCT7 CD2BP2 CD44 CDC40 CDC5L CDC73 CDCP1 CDH2 CDK1 CDK2 CDK5RAP3 CDK6 CDK8 CDV3 CELF1 CEP170 CERT1 CHAF1B CHM CLASP1 CLASP2 CLIC1 CLIC4 CLTC CLTCL1 CLUH CNDP2 CNIH4 CNN1 CNN3 CNP CNPY3 COBLL1 COG1 COL12A1 COL18A1 COL1A1 COL2A1 COL4A1 COL4A2 COL5A1 COL6A1 COL6A2 COL7A1 COLGALT1 COMT COMTD1 COPA COPE COPG1 COPS6 CORO1B CORO1C COX4I1 CPNE2 CPSF1 CREB1 CRTAP CRYBG3 CRYZ CS CSDE1 CSE1L CSNK1D CSRP1 CSTB CTCF CTHRC1 CTNND1 CTPS1 CTSA CTSD CTTN CUL2 CUL4B CUTA CYB5R3 CYB5R4 CYC1 CYP1B1 CYP20A1 DAP DAXX DAZAP1 DBI DBN1 DBNL DCAF13 DCTN1 DCTN4 DCTPP1 DDX1 DDX17 DDX39A DDX41 DDX42 DDX5 DDX6 DDX60L DEK DENND1A DENND4B DERA DGLUCY DHX9 DIAPH1 DIDO1 DKC1 DLD DNAJB11 DNAJC10 DNM1L DNM2 DPYSL2 DPYSL3 DSCC1 DSG2 DST DSTN DTD1 DTX3L DUSP7 DYNC1H1 DYNC1I2 DYNC1LI2 DYSF EBP ECH1 EEF1A2 EEF1B2 EEF1D EEF1G EEF2 EFTUD2 EGFR EHD1 EHD2 EIF2A EIF2B5 EIF2S2 EIF3A EIF3B EIF3D EIF3G EIF3I EIF4A1 EIF4B EIF4EBP1 EIF4G1 EIF4G2 EIF5B ELAVL1 ELOVL5 EML4 ENAH ENO1 ENO3 EPAS1 EPHX1 EPRS1 EPS15L1 EPS8L2 ERAP1 ERBIN ERCC6 ERGIC1 ERO1A ERP29 ERP44 ESF1 ESYT1 ESYT2 ETHE1 EWSR1 EXOC1 F11R F3 FAM120B FAM89B FARP1 FAS FASN FAT1 FBL FBXL19 FBXO7 FDXR FEN1 FERMT2 FH FHOD1 FKBP10 FKBP4 FLII FLNA FLNB FLNC FMNL2 FN1 FRYL FSCN1 FTO FTSJ3 FUBP1 FUBP3 FXR1 G6PD GAA GAB3 GALNT10 GALNT2 GALNT7 GANAB GAPDH GART GATAD2B GBE1 GCDH GCN1 GDI1 GDI2 GFUS GLB1 GLDC GLIPR1 GLOD4 GLS GLYR1 GMFB GMFG GNB2 GNE GNS GOLGA5 GOLGB1 GOLM2 GOPC GPI GPT2 GPX1 GPX8 GSDME GSTP1 GTF3C4 GULP1 H1-10 HABP4 HACL2 HADHA HCCS HCFC1 HDAC1 HDAC2 HDAC4 HDGF HDLBP HEATR1 HEBP1 HECTD1 HK1 HLA-A HMBS HMOX1 HNRNPA1 HNRNPA2B1 HNRNPA3 HNRNPH3 HNRNPL HNRNPM HNRNPR HNRNPU HNRNPUL2 HP1BP3 HPCAL1 HPRT1 HSD17B10 HSF1 HSP90AA1 HSP90AB1 HSP90B1 HSPA2 HSPA4 HSPA5 HSPA8 HSPA9 HSPB1 HSPB8 HSPD1 HSPH1 HUWE1 HYOU1 IAH1 IARS1 IARS2 ICA1L IFITM3 IGF1R IGFBP7 IL17RA ILF3 ILK IMMT IMPA1 INPP4B INTS10 IPMK IPO5 IPO7 IPO9 IQGAP1 IRAK1 IREB2 IRS2 ITGA3 ITGAV ITGB1 ITGB3 JCAD JMJD6 JUP KANK2 KARS1 KATNAL1 KATNB1 KDM1A KEAP1 KHDRBS1 KHSRP KIAA1671 KIF20B KIF23 KIRREL1 KPNB1 L1CAM LACTB LAMB1 LAMC1 LAP3 LAPTM4A LARP1 LARP4B LARS1 LAS1L LASP1 LCP1 LDHA LDHB LGALS1 LIMA1 LLGL1 LMAN1 LMAN2 LMCD1 LMF2 LMNA LMNB2 LMO7 LNPEP LOXL2 LPP LRP1 LRPAP1 LRPPRC LRRC40 LRRFIP1 LSM14B LSM2 LYPLA2 MACF1 MACROH2A1 MAN1B1 MAP1B MAP2K3 MAP2K4 MAP4 MAP7D1 MAPK1 MAPK12 MAPK3 MAPKAPK2 MARCKS MATR3 MAVS MBNL3 MBOAT7 MCCC1 MCFD2 MCM3 MCM3AP MCM4 MCM5 MCM7 MCOLN1 MCTS1 MDC1 MDH2 ME2 MEF2D MEPCE MET METAP1 METTL13 MFN2 MICAL1 MICU2 MKI67 MLLT6 MMP14 MNAT1 MOGS MON1B MPG MPHOSPH10 MPI MPRIP MPST MRM1 MRPL12 MRPS18B MRPS35 MRTFB MRTO4 MSH6 MSN MT-CO1 MT-CO2 MT-ND1 MT1E MT1X MT2A MTAP MTCH2 MTCL1 MTHFD1 MTMR1 MTNAP1 MTPN MTREX MTX2 MVB12A MVP MYBBP1A MYH10 MYH9 MYL6 MYL9 MYLK MYO1C MYO6 MYO9B MYOF NAA10 NAA15 NAGK NANP NAP1L1 NARS1 NCAPH NCKAP1 NCOA5 NCSTN NDRG1 NDUFAF6 NDUFB11 NDUFS1 NEDD1 NEK6 NEK9 NENF NEU1 NHEJ1 NHP2 NHSL3 NIBAN2 NID1 NIPBL NIT2 NKRF NLE1 NME1 NME7 NNMT NNT NONO NOP2 NOP56 NOP58 NPEPPS NPM1 NRDC NRIP1 NSDHL NUDT19 NUDT2 NUMB NUP153 NUP155 NUP210 NUP62 NUP88 OAT OGDH OGFOD1 OGFOD2 OGT OTULIN P3H1 P3H2 P4HA1 P4HA2 P4HB PA2G4 PABPC1 PACS1 PACSIN2 PAFAH1B1 PAFAH1B2 PAFAH1B3 PAG1 PALM2AKAP2 PAPLN PAPOLA PAPOLG PAPSS2 PARD3 PARK7 PARP1 PARP16 PARVA PBXIP1 PCBP1 PCM1 PCMT1 PCNA PCSK1N PCYOX1 PDCD10 PDCD6 PDCD6IP PDE12 PDHB PDIA3 PDIA4 PDIA6 PDLIM1 PDLIM5 PDLIM7 PDP1 PDS5A PDXK PEBP1 PEG10 PELO PELP1 PEPD PES1 PFAS PFDN5 PFKM PFKP PFN1 PGAM1 PGAM5 PGD PGK1 PGM3 PGP PHB1 PHF23 PHF3 PHIP PHLDA2 PICALM PIGK PIN4 PITPNB PITRM1 PKM PLCB3 PLCG1 PLEC PLEKHA5 PLEKHA7 PLEKHG4 PLIN3 PLPP6 PLS3 PLXNB2 PM20D2 PNPLA6 POFUT1 POGLUT2 POGLUT3 POLD3 POLR1A POLR1G POLR2B POR POTEF POU2F1 PPA1 PPIA PPIL1 PPM1G PPME1 PPP1CA PPP1CB PPP1R12C PPP1R13L PPP1R7 PPP2R1A PPP2R3A PPP5C PPP6R3 PRDX1 PRDX3 PRDX4 PRDX6 PRKAR1A PRKCI PRKCSH PRKDC PRMT1 PRPF18 PRPF8 PRPS1 PRPS2 PRRC2A PRRC2C PSAT1 PSMA1 PSMA2 PSMA5 PSMB5 PSMC2 PSMC3 PSMC5 PSMD1 PSMD10 PSMD3 PSMD6 PSME1 PSME2 PTBP1 PTPA PTPN1 PTPN13 PTPRD PWWP2A PXN PYGB QKI QPCTL RAB11FIP1 RAB11FIP5 RAC1 RACGAP1 RACK1 RAD23A RAD23B RAE1 RALY RAN RANBP10 RANBP2 RANGAP1 RASA1 RB1 RBBP4 RBM15 RBM17 RBM25 RBM3 RBM39 RBM4 RCN1 RECQL5 RELCH REPIN1 RETREG2 RHBDD1 RLF RNF114 RNF167 RNF169 RNLS RNPS1 ROCK2 ROR2 RPA2 RPL10 RPL11 RPL12 RPL17 RPL27 RPL27A RPL4 RPL8 RPL9 RPLP0 RPLP1 RPN2 RPP25L RPRD2 RPS14 RPS17 RPS18 RPS2 RPS23 RPS27 RPS27A RPS3 RPS4X RPS8 RPSA RPUSD1 RRBP1 RRM1 RRS1 RSRC1 RSU1 RTN4 RUNX2 RUVBL1 RWDD4 S100A10 S100A6 SAMD1 SCAF1 SCAF4 SCAMP1 SCARB2 SCFD1 SCO1 SDC2 SDCBP SDHA SEC23A SEC23B SEC23IP SEC24D SEC31A SEC63 SEH1L SEMA7A SENP3 SEPHS1 SERPINB1 SERPINH1 SET SETDB1 SF3A2 SF3A3 SF3B1 SF3B2 SF3B4 SFPQ SH3RF1 SHC1 SHKBP1 SHMT2 SKP1 SLC25A24 SLC38A10 SLC3A2 SMARCA4 SMC4 SMG8 SMG9 SMS SMTN SNAP29 SNRPB2 SNW1 SNX19 SNX9 SOD2 SON SPAG9 SPATS2L SPINDOC SPTBN1 SPTBN2 SQSTM1 SREK1 SRP72 SRP9 SRPK1 SRRT SRSF11 SRSF7 STAT1 STAT2 STAU1 STIL STIP1 STK26 STK38 STMN1 STOML2 STRADA STT3B STUB1 STX12 STX3 STXBP2 SUB1 SUGP2 SULT1C4 SUN2 SUPT7L SVIL SYNCRIP SYNE2 SYNJ2 SYNM TAF9B TAGLN TAGLN2 TBC1D10B TCAF1 TCOF1 TECPR2 TES TFRC TGM2 TGOLN2 THBS1 THOC3 THRAP3 TIPRL TJP1 TKT TLN1 TLN2 TM9SF3 TM9SF4 TMEM109 TMEM237 TMEM263 TMEM43 TMPO TMX3 TNPO1 TNPO2 TNS1 TNS3 TOM1L2 TOMM34 TOMM40 TOMM70 TOP3B TP53BP1 TP53BP2 TPI1 TPP1 TPP2 TPT1 TRA2A TRA2B TRAF3IP2 TRIM28 TRRAP TSFM TSLIG3B TSPO TSR1 TUBA1C TUBA4A TUBA8 TUBB3 TUBB6 TUBB8 TUBG1 TUFM TXLNA TXN TXNDC5 TXNIP TXNL1 U2AF1 U2AF2 U2SURP UBA1 UBA2 UBAP2L UBASH3B UBE2I UBE2L3 UBE2Z UBQLN1 UBQLN2 UBQLN4 UBTD1 UHRF1 UMPS UNC45A UPF1 URGCP USO1 USP24 USP42 USP5 USP9X VAMP7 VARS1 VASP VAT1 VCL VCP VCPKMT VIM VIRMA VPS35 WARS2 WDR3 WDR43 WDR74 WDR75 WDR82 WWTR1 XRCC5 XRCC6 XRN2 YAP1 YBX1 YBX3 YIF1B YWHAH YY1 ZC3H14 ZNF114 ZNF207 ZNF281 ZNF579 ZNF638 ZNF827 ZNRD2 ZSCAN29 ZYX ZZZ3

Column: elife-108128-supp4.xlsx-HEK293-Gene_names; elife-108128-supp4.xlsx-HEK293-Gene_names
Genes (1257): AASS ABCB7 ABCD3 ABHD10 ABLIM1 ABT1 ACAA2 ACACA ACAD10 ACAT2 ACBD3 ACIN1 ACLY ACO1 ACO2 ACSL3 ACTBL2 ACTL6A ACTN4 ACTR3 ACTR8 ADH5 ADNP ADSS2 AFDN AGL AGPAT5 AGPS AHCY AHCYL1 AHCYL2 AHNAK AIG1 AK1 AK2 AKAP12 AKAP13 AKAP17A AKR1A1 AKR1B1 AKT2 ALDH18A1 ALDH1B1 ALDH6A1 ALDH7A1 ALG11 ALG9 ALKBH4 ALYREF ANK2 ANK3 ANKFY1 ANKHD1 ANKLE2 ANKMY2 ANKS1A ANXA1 AP1M1 AP2A1 AP2B1 AP3B1 AP3M1 APBB1 APIP APLP2 APOBEC3C APOO AQR ARAF ARHGAP17 ARHGAP5 ARHGEF12 ARHGEF2 ARID1A ARID1B ARID2 ARID5B ARL6IP5 ARMC6 ARNT ARPC1B ARPC2 ARPC5 ARPIN ASXL1 ATAD2 ATF2 ATG13 ATG3 ATG4B ATG9A ATIC ATP1A1 ATP1B3 ATP2A2 ATP2B1 ATP2B4 ATP5F1B ATP6V1A ATXN2L BACC1 BAG3 BAHD1 BAIAP2 BAIAP2L1 BAP1 BAZ1A BAZ1B BAZ2A BCAT1 BCCIP BCKDK BCL7C BCL9L BCOR BCR BEX3 BKGD BLMH BLOC1S5 BLVRA BLVRB BMS1 BOD1L1 BOP1 BORCS6 BORCS8 BPTF BRAT1 BRD2 BRD3 BRD4 BRIX1 BRWD3 BTF3 BTF3L4 C17orf75 C1GALT1C1 C1QBP C2CD2 C5orf22 CAD CADM1 CALR CAMK1 CAMLG CAND1 CAND2 CAP1 CAPZA1 CAPZB CARM1 CARMIL1 CAST CAT CBS CBX3 CC2D1A CCAR2 CCDC47 CCDC97 CCNB1 CCNT1 CCT5 CCT6A CCT7 CCT8 CDC20 CDC37 CDC42BPB CDC73 CDCA2 CDCA7 CDH2 CDK1 CDK2 CDK4 CDK5 CDK5RAP1 CDK5RAP3 CDK6 CDT1 CELF1 CELF2 CENPV CEPT1 CHD4 CHLSN CHMP3 CHTF18 CKAP5 CKB CKS2 CLASP1 CLCC1 CLIC1 CLIC4 CLPX CLTC CMC2 CNDP2 CNN3 CNNM2 CNOT1 CNTN1 COASY COBLL1 COG3 COG8 COLEC12 COMMD2 COMMD4 COPA COPB1 COPB2 COPG2 COPS3 CORO1B CORO1C COX5B CPD CPSF1 CPSF2 CPSF3 CREBBP CRKL CRTC1 CRYZ CS CSDE1 CSE1L CSK CSNK1D CSNK2A2 CSNK2B CSTF2 CSTF2T CSTF3 CTBP2 CTCF CTDP1 CTNNB1 CTNND1 CTPS1 CTPS2 CTR9 CTSC CTTN CUEDC2 CUL1 CXADR CYB5R4 CYC1 DACH1 DAXX DBI DBR1 DCTN1 DCUN1D5 DDAH1 DDB1 DDX18 DDX21 DDX27 DDX39A DDX42 DDX46 DDX5 DDX52 DDX55 DDX56 DHFR DHTKD1 DHX15 DHX30 DHX35 DHX36 DHX9 DIS3 DKC1 DLG1 DNAJC12 DNAJC7 DNLZ DNM2 DNMT1 DOCK1 DPM1 DPY19L1 DPYSL5 DRG1 DROSHA DSP DTNA DUSP14 DYNC1H1 DYNC1I2 DZIP3 ECE1 ECI1 ECPAS EDRF1 EEF1A1 EEF1A2 EEF2 EFTUD2 EHBP1 EHD1 EIF2AK2 EIF2B3 EIF2B4 EIF3A EIF3B EIF3D EIF3E EIF3J EIF4A1 EIF4A3 EIF4E2 EIF4EBP1 EIF4G1 EIF4G2 EIF4H EIF5B ELMO1 ELOA ELOC EMD EML4 ENAH ENPEP ENSA EPB41 EPB41L3 EPHA3 EPHA7 EPN1 EPPK1 ERBIN ERGIC1 ERO1A ESS2 ETHE1 EWSR1 EXOC1 EXOSC10 EXOSC8 EXPH5 EXT2 FABP5 FAF1 FAM169A FAM193A FANCB FARSA FASN FASTKD2 FASTKD3 FBLL1 FBXL18 FBXO21 FBXO3 FDPS FDXR FECH FIP1L1 FKBP4 FKBP5 FLII FLNA FLNB FNDC3A FOXK1 FOXO3 FSD1 FTSJ3 FUBP1 FUS FYN G3BP1 G3BP2 GABPB1 GALNS GALNT2 GAMT GAN GART GATAD2A GATD1 GBA1 GBF1 GCDH GCN1 GDI2 GET3 GFER GFM2 GGH GINS2 GIT2 GLDC GLO1 GLRX3 GMPR2 GNL2 GOLGA7 GOPC GOT1 GPATCH2 GPHN GPI GPKOW GPR50 GPRC5B GPX4 GRHPR GRSF1 GRWD1 GSPT1 GSTO1 GTF3C1 GTF3C2 GTPBP1 GTPBP6 GTSE1 GUK1 H2BC26 HACE1 HACL2 HADHA HAGH HCFC1 HDAC1 HDAC2 HDAC3 HDAC6 HDGF HDHD2 HDHD5 HDLBP HEBP1 HECTD1 HECW2 HELLS HELZ HEXA HGS HIGD2A HIKESHI HLTF HM13 HMBS HNRNPA1 HNRNPA2B1 HNRNPC HNRNPF HNRNPL HNRNPM HNRNPU HP1BP3 HPF1 HSDL2 HSP90B1 HSPA5 HSPA8 HSPA9 HSPBP1 HSPD1 HSPH1 HUWE1 IARS1 IARS2 IBTK ICE2 ID4 IDE IDH3A IDH3B IFRD1 IGBP1 IGF1R IK IKBKB IL6ST ILF2 ILF3 INCENP INF2 INPP4B INPPL1 INTS1 INTS14 INTS2 INTS9 IPO11 IPO4 IPO5 IPO7 IPO8 IQGAP1 IRAK1 IREB2 IRF2BP2 IRF3 IRS2 ITGA6 ITGB3BP ITPR1 ITPR3 JMJD6 JUN JUND JUP KANSL3 KARS1 KAT2A KATNA1 KCTD18 KCTD3 KCTD9 KDM1A KDM3B KDM4A KDM5C KHDRBS1 KHDRBS3 KHSRP KIAA0930 KIAA1217 KIAA1671 KIF11 KIF20A KIF23 KIF2A KIF2C KIF5B KIR2DL1 KLF3 KLHL21 KMT2A KMT2D KPNA2 KPNB1 LAMA3 LARP1 LARP4 LARP4B LARP6 LARS1 LCP1 LEMD3 LENG8 LETM1 LGALS3BP LIG1 LIG3 LIN7C LIN9 LLGL1 LLPH LMAN1 LMF2 LMNA LMO7 LONP1 LPCAT2 LRPPRC LRRC8D LRRFIP1 LSM14A LSM3 LTA4H LUC7L2 LUC7L3 LYPLA2 MACIR MAD2L2 MAN2A1 MANEA MAP1A MAP1B MAP2K3 MAP2K4 MAP2K6 MAP3K4 MAP4K4 MAP7D2 MAPK1 MAPKAP1 MARCKS MARCKSL1 MARK3 MASTL MAZ MBD1 MBNL1 MBOAT7 MCAM MCCC1 MCCC2 MCM2 MCM3 MCM4 MCM6 MCM7 MCTS1 MDN1 ME2 MECR MED1 MED14 MEPCE MESD METTL14 METTL15 MGA MIA2 MIA3 MIER1 MISO1 MKI67 MLF2 MNAT1 MON1B MORF4L1 MORF4L2 MOV10 MPI MPRIP MPST MRM3 MRPL10 MRPL28 MRPL37 MRTFB MRTO4 MSH2 MSI1 MT-CO2 MTA3 MTHFD1 MTHFD1L MTHFD2 MTMR1 MTOR MTREX MTSS2 MTX2 MYBBP1A MYCBP MYL6 MYL6B MYO9B NAA10 NACA NAE1 NAF1 NANP NANS NAP1L4 NAPG NARS1 NARS2 NAXE NCAPD3 NCAPH2 NCBP1 NCOA1 NCOA5 NDC1 NDRG1 NDRG3 NDUFA3 NDUFA9 NDUFAF1 NDUFB11 NDUFB6 NDUFB7 NDUFB8 NDUFS1 NDUFS2 NDUFS3 NDUFS4 NEDD1 NFATC4 NFKB2 NFS1 NHERF1 NHP2 NHSL1 NIPBL NIPSNAP2 NLE1 NLN NLRP11 NMT1 NNT NOA1 NOL10 NOL6 NONO NOP10 NOP58 NPEPPS NPLOC4 NRIP1 NSD2 NSMCE3 NSUN2 NT5C2 NT5DC2 NUB1 NUBP1 NUBP2 NUCLEOLIN NUMA1 NUP155 NUP160 NUP205 NUP214 NUP50 NUP54 NUP88 NUP93 NUP98 NVL NXF1 OCLN OGT P3H1 P4HB PA2G4 PACS1 PAG1 PAICS PAK4 PALM PALM2AKAP2 PAPOLA PAPOLG PAPSS1 PAPSS2 PARD3 PARG PARP1 PATL1 PBK PBX2 PC PCDH17 PCGF1 PCM1 PCMT1 PCNA PCNT PDCD11 PDE4DIP PDHB PDIA3 PDIA4 PDIA6 PDK2 PDLIM1 PDLIM5 PDS5A PDXK PEBP1 PELO PELP1 PEX3 PEX6 PFAS PFDN5 PFKL PGD PGK1 PGM3 PHACTR4 PHB2 PHF23 PHF3 PHGDH PHKA1 PHLDA2 PI4K2A PIAS4 PIK3C2A PIN1 PITPNB PITRM1 PJA2 PKM PLIN3 PLPBP PLRG1 PLS3 PNN PNPO PODXL POGZ POLA1 POLB POLD1 POLD2 POLD3 POLG POLR1A POLR1B POLR1E POLR1G POLR2A POLR2B POLR2G POLR2H POLR3B POLR3D POLR3E POLRMT POMGNT2 POMT2 POR POU3F2 PPA1 PPIE PPIL2 PPIL3 PPM1G PPME1 PPP1R12C PPP1R14B PPP1R8 PPP1R9B PPP2R2A PPP3CA PPP4R1 PPP4R2 PPP6R1 PPP6R2 PPT1 PQBP1 PRC1 PRDX1 PRKAR1A PRKCI PRKCZ PRKDC PRMT2IP PRPF19 PRPF3 PRPF31 PRPF38B PRPF8 PRPSAP1 PRRC1 PRRC2A PSAT1 PSMA5 PSMB1 PSMC2 PSMC3 PSMC5 PSMD1 PSMD14 PSMD2 PSMD3 PSMD4 PSMD5 PSME3 PSMF1 PSPC1 PTBP1 PTCD3 PTEN PTGES2 PTGR3 PTK2 PTK7 PTPA PTPN1 PTPN14 PTPRF PUDP PUM1 PXN PYCR1 PYCR2 PYGB QSOX2 RAB11FIP1 RAB14 RABEPK RABGEF1 RABIF RAC3 RACK1 RAD21 RAD51 RAE1 RANBP1 RANBP10 RANBP2 RANBP6 RANBP9 RANGAP1 RAP1B RAP1GDS1 RARS1 RASA1 RASAL2 RASSF7 RAVER1 RBBP8 RBM17 RBM25 RBM33 RBM39 RBM42 RCC2 REL RFC1 RFC2 RICTOR RIF1 RLIG1 RMI2 RNASEH2C RNF123 RNF213 RNF25 ROMO1 RPA1 RPA2 RPA3 RPAP1 RPL19 RPL3 RPL8 RPLP0 RPRD1A RPS14 RPS17 RPS19 RPS2 RPS27A RPS3 RPS5 RRBP1 RREB1 RRM1 RRP12 RRP1B RSBN1 RTL6 RTRAF RUVBL1 RUVBL2 RWDD4 SAMD4B SAP18 SARS2 SART1 SATB1 SATB2 SBF1 SBNO1 SCAF1 SCAF4 SCFD1 SCML2 SCO1 SCP2 SCRN1 SDHA SDK1 SDSL SEC16A SEC22B SEC23A SEC23B SEC23IP SEH1L SEL1L SENP3 SENP8 SF3A1 SF3A2 SF3A3 SF3B1 SF3B4 SF3B5 SFPQ SFSWAP SFXN1 SH3BP1 SHCBP1 SHKBP1 SHOC2 SIN3A SIPA1L2 SKIC2 SKIC8 SLAIN1 SLC11A2 SLC25A12 SLC25A13 SLC25A16 SLC25A3 SLC31A1 SLFN11 SLU7 SMARCA4 SMARCA5 SMARCAD1 SMARCC1 SMARCE1 SMC2 SMC4 SMCHD1 SMG8 SMTN SNAPC4 SND1 SNRNP200 SNRNP70 SNRPA SNRPD1 SNRPF SOAT1 SOS1 SPAG9 SPATS2L SPEN SPINDOC SQLE SRA1 SREK1 SRI SRM SRPK2 SRRD SRRM2 SRRT SRSF1 SSB SSRP1 ST13 ST3GAL4 STAG2 STAM STAM2 STAT3 STAU1 STK10 STK11IP STK26 STK4 STRAP STRBP STRIP1 STS STT3A STUB1 STXBP1 SUB1 SUGP2 SULT1A1 SUPT5H SUPT6H SVIL SYK SYMPK SYNE2 SYNJ2 SYPL1 TACC3 TAF1 TAF7 TAOK2 TAP2 TARS1 TBC1D22A TBC1D4 TBCD TBCE TBCEL TCAF1 TCF20 TCOF1 TCP1 TCP11L1 TDRD7 TENT4B TERF1 TES TEX2 TFAM TFB2M TFRC THOC1 TJP1 TKFC TKT TLE3 TLK1 TLN1 TM9SF3 TMEM14C TMPPE TMSB4X TNIK TNPO1 TNPO2 TNPO3 TNRC6B TOM1L2 TOMM40 TOMM70 TONSL TOP2A TOP3B TOPORS TOR1AIP1 TOR2A TP53BP1 TPT1 TRAP1 TRIM27 TRIM28 TRIM33 TRMO TRMT1 TRMT10C TRMT6 TRRAP TSFM TSLIG3B TSNAX TSPYL2 TSR1 TST TTC1 TTC19 TTC33 TTC38 TTLL12 TUBB2A TUBB4A TUBGCP6 TUFM TXLNA TXNDC12 TXNDC5 TXNRD2 U2AF2 U2SURP UBA1 UBA2 UBAP2L UBE2C UBE2N UBE4A UBL3 UBL4A UBLCP1 UBP1 UBQLN1 UBQLN2 UBQLN4 UBR2 UBR7 UBXN1 UGGT1 UGP2 UHRF1 UMPS UNC45A UPF2 UQCC2 UQCRC1 URGCP UROD USE1 USO1 USP13 USP15 USP42 USP47 USP5 USP7 USP9X UTP18 UTP20 VAC14 VAPA VARS1 VBP1 VCP VCPIP1 VIRMA VPS28 VPS35 VPS45 VPS53 VWA8 WASHC3 WDHD1 WDR12 WDR18 WDR3 WDR36 WDR44 WDR48 WDR81 WIPI2 WNK1 WWC1 XAB2 XPC XPNPEP1 XPO1 XPO5 XRCC6 XRN2 YBX1 YBX3 YES1 YIF1B YKT6 YTHDC2 ZC3H14 ZC3HAV1 ZC3HC1 ZCCHC8 ZFAND5 ZFPM2 ZFYVE16 ZIC5 ZMPSTE24 ZMYM2 ZMYND11 ZMYND8 ZNF281 ZNF324B ZNF326 ZNF512 ZNF579 ZNF581 ZNF598 ZNF638 ZNF668 ZNF787 ZNF8 ZNHIT2 ZNRD2 ZW10 ZYG11B ZZEF1
